Paper: PMC12821202
Source: Rummagene, which extracts columns of genes from supplementary tables. Genes are given as human symbols even where the study used another organism, and not in the table's order.

Column: 12967_2025_7534_MOESM6_ESM.xlsx-30_R2MA9_new_cc-Unnamed_1
Genes (324): PODXL2, EFEMP2, C1QA, LTB, TIMP1, PGF, IL15, TGFA, CCL17, CXCL3, SLPI, ANXA1, DKK1, EFNA1, DLL4, CCL21, THBS2, S100A8, CCL4, FGF2, ICAM1, PLTP, COL4A4, FGF1, A2M, S100A4, PTHLH, CP, COL10A1, SLIT3, PLAU, LAMA3, SPP1, POSTN, LGALS9, CCL13, CCL11, CCL24, ADM, NCAM1, IL1RN, COL16A1, ITGB2, MFAP5, EFNB1, AGT, ICAM3, ICAM2, PLA2G2A, ST6GAL1, IL16, SPINK1, CXCL11, COL4A2, TGFB3, COL18A1, THBS1, WNT5A, IGFBP7, GZMB, CXCL12, PTGS2, LYPD3, TPSB2, CEACAM1, RARRES2, CXCL16, CXCL8, SERPINF1, HBEGF, COL1A2, BMP7, BSG, WNT7B, INHBA, TNFSF12, COL4A5, MIA, HSP90AA1, CGN, ANGPTL4, CD22, PDGFD, SERPINA1, LAMA1, SERPING1, PI16, APP, TNXB, CCL3L1, LRPAP1, COPA, SLC6A8, SELE, MDK, MFGE8, CD48, TIMP2, CALM1, SFRP2, PLAT, MRC1, MFAP2, NAMPT, GRN, PDGFC, COL6A1, EFNB2, COL12A1, TNFSF14, CSF3, WNT2, HSPG2, COL4A1, ADAM12, LAMC1, MMP7, DLL1, CALM2, PTN, LGALS3, CXCL1, GZMA, CCL28, CCN1, C3, ADAM28, COL3A1, CCL14, PROS1, NID1, LUM, ANGPTL2, HAS2, CD14, IL1B, TLN1, PTMA, LTF, COL5A3, ARF6, ADAM9, EDN1, MMRN2, COL6A2, TNFSF10, CCL18, ANGPTL1, F13A1, IL18, CXCL13, BMP2, ARPC5, CCL26, CD58, CTHRC1, FABP5, CXCL10, ADAM15, CCN2, RPS19, SEMA3D, TNFSF13, TGFB1, LTBP1, IL6, CD52, CXCL14, GDF15, CD59, AGRN, LAMB3, BST1, VWF, SEMA3A, CCL19, LIF, PAM, SERPINE1, JAM2, TGM2, APOD, COL1A1, COL15A1, BMP5, SERPINE2, CD55, COL5A2, EREG, PDGFB, TFF3, COL6A3, VIM, VEGFC, LTBP3, FCER2, COL5A1, DBP, COL4A3, LAMA2, CSPG4, VEGFB, LAMB1, HGF, BMP8A, SDC2, LAMC2, CALR, PDGFA, VCAN, EFNA4, LAMA4, APOC1, COL14A1, FSTL1, COL21A1, GREM1, COMP, JAM3, LAMC3, SIRPA, LPL, SPINT1, S100A9, LCK, VCAM1, CX3CL1, EFEMP1, HSP90B1, GPC3, CD40LG, CCL20, SEMA3F, ANGPT2, DKK3, TNC, MXRA5, IGF1, MMP2, FBN1, COL27A1, LYZ, LCN2, PDAP1, DCN, GAS6, FGF7, COL7A1, COL8A2, PSAP, EDIL3, SEMA3E, SELL, HRAS, PSEN1, LGALS1, BGN, CDH1, MMP1, NECTIN3, LAMB2, ANOS1, CCL5, SPON2, TIMP3, VCL, APOE, TGFB2, CD47, POMC, CCL2, NTS, VTN, ITGAV, LMAN1, JAG1, RELN, CCN3, JAG2, CCN4, LGALS3BP, CCL3, CXCL2, C1QB, SPARC, CD34, B2M, SPON1, COL8A1, PODXL, CALM3, CLEC11A, LAMA5, RARRES1, COL13A1, HSPA1A, GNAI2, IGFBP4, CXCL9, CCL23, NECTIN1, FN1, THY1, ANGPT1, SLIT2, COL4A6, SEMA3C, CD38, CD99, CCL22, SEMA3B, TFPI, VEGFA, ALCAM, ADAM17, PIGF, OSM, SORBS1, CCL8, S100A12, BTC, MMP9, SELPLG, F8

Column: 12967_2025_7534_MOESM6_ESM.xlsx-30_R2MA9_new_cc-Unnamed_2
Genes (270): TBXA2R, EDNRB, CD19, BAMBI, PLSCR4, IGF1R, PECAM1, F3, APP, KLRC1, EPHA4, ACKR2, FCGR2A, CELSR1, CAV1, MCAM, IL17RC, CD4, SDC3, FZD5, CXCR1, CD247, CALCRL, PTK7, ACTR2, CD22, CR1, NOTCH3, COLEC12, PDGFRA, ITGA4, SLC40A1, TFRC, RYR2, ITGAV, MPIG6B, PTPRJ, CDH11, C5AR2, CD74, CD3G, FCGR2B, CDH5, ABCA1, ERBB2, CHL1, LRP6, SMAD3, MYLK, NCSTN, CD2, CSPG4, TGFBR3, NT5E, AGER, ADGRL4, CCR6, SMAP1, ACKR1, IL36R, IGF2R, PLXDC1, CD248, TGFBR1, CD244, SDC2, CD1C, FZD3, ACKR3, ENPEP, AGR2, MRC2, ITGA1, LEPR, TNFRSF11B, MUC1, CACNA1C, KDR, LIFR, ITGAL, INSR, RECK, LTBR, VANGL2, DDR1, PTGER4, PLAUR, CD69, LRP1, HFE, NECTIN2, TIE1, ITGA7, FZD2, ITGA2B, CD3D, SPN, IFITM1, RIPK1, FPR2, CD46, PLXDC2, KLRC2, ADGRG1, GPC1, VIPR1, CXCR3, AXL, ADCY9, PILRA, ITGA5, ENG, CMKLR1, FZD8, EGFR, RXRA, LILRB2, LY96, FGFR2, PTPRB, ALOX5, TNFRSF6B, TNFRSF1A, SIGLEC10, ITGAM, TLR1, CCR5, CD151, PLXNB2, MERTK, S1PR1, CEACAM1, C1QBP, SCARA5, ITGA6, FZD1, IL18BP, TNFRSF1B, PTPRK, ITGB2, PLXND1, C5AR1, VLDLR, NECTIN4, NRP1, ACKR4, APLP1, KLRD1, LRP10, PTGER2, MET, SORL1, CR2, FCGR3B, TREM2, C3AR1, CCR10, ESAM, LRP5, PDGFRB, DPP4, TSPAN12, CD79A, F2RL3, MCFD2, CLEC14A, MFAP3L, CSF2RA, IL2RG, CD44, HAVCR2, EPHB2, ITGA2, LSR, FGFR3, SELL, F2RL1, ITGB1, ADORA2A, RAMP3, ITGB5, CSF1R, NOTCH4, BCAM, F2R, SELP, IL2RA, SDC1, NOTCH1, DIP2A, RAMP2, GLG1, ACVR1, TEK, CD33, NGFR, PTPRF, TLR4, TNFRSF12A, FLT4, ITGB3, GPC4, ITGA3, FZD6, ST14, UNC5B, CXCR2, IFNAR1, CXCR5, LRP8, CD1B, PTPRC, FZD10, CD81, ROR2, S1PR3, KREMEN1, NOTCH2, CSF3R, THY1, TNFRSF21, SLC16A1, DAG1, CCR2, CD99L2, TSHR, FPR1, LDLR, LILRB1, ADRA2A, CCR7, SIRPA, FAP, ERBB3, SDC4, ROBO4, TLR9, VASN, TGFBR2, PDE1C, CCRL2, CXCR4, CD47, PODXL, SCARB1, SMO, NRP2, LPP, STAB1, EDNRA, ANTXR1, S1PR4, CD63, EPHA2, ITGA9, ADGRE5, CD68, FLT1, PLSCR1, AQP1, FGFR1, F2RL2, TLR2, ITGA11, CD40, LRP4, DDR2, CCR1, CD93, CD36
